Source: Rummagene, which extracts columns of genes from supplementary tables. Genes are given as human symbols even where the study used another organism, and not in the table's order.

Genes (367): A2M, ABL1, ADCY5, AGPAT2, AGTR1, AIFM1, AKT1, AKT2, AKT3, APEX1, APOC3, APOE, APP, APTX, AR, ARHGAP1, ASF1A, ATF2, ATM, ATP5PO, ATR, AXL, BAK1, BAX, BCL2, BDNF, BLM, BMAL1, BMI1, BRCA1, BRCA2, BSCL2, BUB1B, BUB3, C1QA, CACNA1A, CAT, CBX7, CBX8, CCN2, CCNA1, CCNA2, CCND1, CCNE1, CCNE2, CDC42, CDK1, CDK2, CDK4, CDK6, CDK7, CDKN1A, CDKN1B, CDKN2A, CDKN2B, CEBPA, CEBPB, CETP, CHEK1, CHEK2, CISD2, CLOCK, CLU, CNR1, COQ7, CREB1, CREBBP, CSNK1E, CTF1, CTNNB1, CXCL1, CXCL8, DBN1, DDIT3, DGAT1, DLL3, E2F1, E2F2, E2F3, EEF1A1, EEF1E1, EEF2, EFEMP1, EGF, EGFR, EGR1, EHMT1, EHMT2, EIF4EBP1, EIF5A2, ELN, EMD, EP300, EPOR, EPS8, ERBB2, ERCC1, ERCC2, ERCC3, ERCC4, ERCC5, ERCC6, ERCC8, ESR1, ETS1, ETS2, EZH2, FAS, FEN1, FGF21, FGF23, FGFR1, FLT1, FOS, FOXM1, FOXO1, FOXO3, FOXO4, GAPDH, GATA4, GCLC, GCLM, GDF11, GH1, GHR, GHRH, GHRHR, GPX1, GPX4, GRB2, GRN, GSK3A, GSK3B, GSR, GSS, GSTA4, GSTP1, GTF2H2, H2AX, HBP1, HDAC1, HDAC2, HDAC3, HELLS, HESX1, HIC1, HIF1A, HK3, HMGB1, HMGB2, HOXB7, HOXC4, HRAS, HSF1, HSP90AA1, HSPA1A, HSPA1B, HSPA8, HSPA9, HSPD1, HTRA2, HTT, ID1, IFNB1, IGF1, IGF1R, IGF2, IGFBP1, IGFBP2, IGFBP3, IKBKB, IL1A, IL2, IL2RG, IL6, IL7, IL7R, INS, INSR, IRS1, IRS2, JAK2, JUN, JUND, KCNA3, KL, KRAS, LEP, LEPR, LMNA, LMNB1, LRP2, MAP2K1, MAP2K2, MAP2K3, MAP2K6, MAP2K7, MAP3K5, MAP3K7, MAPK1, MAPK11, MAPK12, MAPK14, MAPK3, MAPK8, MAPK9, MAPKAPK2, MAPKAPK5, MAPT, MAX, MDM2, MED1, MIF, MLH1, MRE11, MSRA, MT-CO1, MT1E, MTOR, MVK, MXD1, MXI1, MYC, MYLK, NBN, NCOR1, NCOR2, NFE2L1, NFE2L2, NFKB1, NFKB2, NFKBIA, NGF, NGFR, NOG, NR3C1, NRAS, NRG1, NUDT1, PAPPA, PARP1, PCK1, PCMT1, PCNA, PDGFB, PDGFRA, PDGFRB, PDPK1, PEX5, PIAS4, PIK3CA, PIK3CB, PIK3CD, PIK3R1, PIK3R2, PIK3R3, PIN1, PLAU, PLCG2, PMCH, PML, POLA1, POLB, POLD1, POLG, PON1, POT1, POU1F1, PPARA, PPARG, PPARGC1A, PPM1D, PPP1CA, PRDX1, PRKCA, PRKCD, PRKDC, PROP1, PSEN1, PTEN, PTGS2, PTK2, PTK2B, PTPN1, PTPN11, PYCR1, RAD50, RAD51, RAD52, RAE1, RAF1, RB1, RBBP4, RECQL4, RELA, RET, RGN, RHEB, RICTOR, RPA1, S100B, SDHC, SERPINE1, SHC1, SIN3A, SIRT1, SIRT3, SIRT6, SIRT7, SLC13A1, SNCG, SOCS2, SOD1, SOD2, SP1, SPRTN, SQSTM1, SST, SSTR3, STAT3, STAT5A, STAT5B, STK11, STUB1, SUMO1, SUN1, SYK, TAF1, TBP, TCF3, TERF1, TERF2, TERT, TFAP2A, TFDP1, TGFB1, TNF, TOP1, TOP2A, TOP2B, TOP3B, TP53, TP53BP1, TP63, TP73, TPP2, TRAP1, TRPV1, TSC1, TSC2, TXN, UBB, UBE2I, UCHL1, UCP1, UCP2, UCP3, VCP, VEGFA, VENTX, WNT2, WRN, XPA, XRCC5, XRCC6, YWHAZ, ZMPSTE24
Column: 41598_2025_93482_MOESM1_ESM.xlsx-Table_S1-Table_S1_Aging-associated_Genes

Genes (1452): A2M, ABAT, ABCC3, ABCC8, ABRACL, ACBD7, ACP5, ACSL6, ACTA2, ACTB, ACTG2, ACTL6B, ACTN1, ACY3, ADAM12, ADAM22, ADAM9, ADAMTS1, ADAMTS7, ADAMTSL4, ADAP1, ADARB2, ADCY2, ADCYAP1R1, ADD3, ADGRA1, ADGRB1, ADGRB3, ADGRV1, ADHFE1, ADM, AEBP1, AGAP2, AGTRAP, AIFM3, AK5, AKR1C1, AKR1C3, ALCAM, ALDH16A1, ALDH2, ALDH5A1, ALDOC, ALOX5, ALOX5AP, AMER2, AMER3, AMZ1, ANG, ANGPT2, ANGPTL4, ANKS1B, ANPEP, ANTXR2, ANXA1, ANXA2, ANXA5, AP2S1, AP3B2, APLN, APOBEC3C, APOBEC3G, APOC2, APOL1, APOL4, ARAP3, ARC, ARHGAP18, ARHGAP44, ARHGDIB, ARHGDIG, ARID5A, ARL4C, ARPC1B, ARPP21, ARSJ, ASF1B, ASIC1, ASIC4, ASPDH, ASPHD1, ATCAY, ATF3, ATF5, ATOH8, ATP1A2, ATP1A3, ATP2B2, ATP6V1G2, ATP8A1, ATP9A, ATRNL1, AURKA, AURKB, AVIL, B2M, B3GALT2, B3GAT1, B3GAT2, BACE2, BASP1, BATF, BATF3, BCAN, BCAS1, BCAT1, BCL2A1, BCL2L12, BCL3, BCL7A, BEX1, BEX2, BGN, BIRC5, BMP2, BRINP1, BRSK2, BSN, BST2, BTBD17, BTBD19, BTG3, BTNL9, BUB1, C14orf132, C1QA, C1QB, C1QC, C1QTNF1, C1QTNF4, C1QTNF6, C1R, C1RL, C1S, C1orf162, C1orf54, C2, C2orf80, C3, C4A, C4B, C5AR1, C6orf141, CA10, CA11, CA12, CA3, CA4, CA9, CABP1, CACNA1A, CACNA2D3, CACNG2, CACNG3, CADM2, CALD1, CALHM6, CALN1, CALR, CALU, CALY, CAMK2A, CAMK2G, CAMK2N2, CAMKV, CAMSAP3, CAPG, CAPN5, CAPS, CARD16, CARD19, CARMIL2, CARNS1, CASKIN1, CASP1, CASP4, CASP6, CASQ1, CAV1, CAV2, CAVIN1, CAVIN3, CBLN1, CBLN2, CCDC8, CCK, CCL2, CCL5, CCN1, CCN2, CCNA2, CCNB1, CCNB2, CD14, CD151, CD163, CD248, CD276, CD300A, CD3D, CD44, CD48, CD52, CD58, CD63, CD68, CD74, CD93, CD99, CDC20, CDC42EP5, CDC45, CDCA3, CDCA7L, CDCA8, CDH10, CDH18, CDH20, CDH22, CDHR1, CDK1, CDK2, CDK5R1, CDK5R2, CDKN1A, CDKN2C, CDKN3, CEBPB, CEBPD, CELF3, CELF4, CELF5, CELSR1, CEMIP2, CEND1, CENPA, CENPF, CENPK, CENPM, CENPU, CEP55, CFAP144, CFD, CFH, CFI, CHADL, CHD5, CHEK2, CHGA, CHGB, CHI3L1, CHI3L2, CHPF2, CHRM1, CHRNA4, CHRNA9, CHRNB2, CHST2, CIITA, CIMAP1B, CIMAP3, CISH, CITED1, CKMT1A, CKMT1B, CKS2, CLASP2, CLCF1, CLEC11A, CLEC18A, CLEC18B, CLEC2B, CLEC2L, CLEC5A, CLIC1, CLIC4, CMTM3, CMTM5, CMTM7, CNIH4, CNN2, CNN3, CNRIP1, CNTFR, CNTN1, CNTN3, CNTNAP2, COL12A1, COL18A1, COL1A1, COL1A2, COL22A1, COL3A1, COL4A1, COL4A2, COL5A1, COL5A2, COL6A1, COL6A2, COL6A3, COL8A1, COL9A3, COLGALT1, COPZ2, CORO6, COTL1, COXFA4L2, COXFA4L3, CP, CPE, CPLX1, CPLX2, CPNE5, CPNE6, CPVL, CRB2, CREG2, CRLF1, CRTAC1, CRY2, CRYM, CSDC2, CSMD3, CSPG5, CSTA, CTHRC1, CTSB, CTSC, CTSD, CTSK, CTSL, CTSS, CTSZ, CUX2, CXCL10, CXCL8, CXCR4, CYBA, CYFIP2, CYP46A1, DAAM2, DACH2, DCTD, DDB2, DDN, DDX25, DENND2D, DEPP1, DES, DGCR6, DGKB, DHRS9, DIRAS2, DIRAS3, DISP2, DISP3, DLG2, DLGAP1, DLGAP3, DLGAP5, DLL1, DLL3, DMRTA2, DMRTC1B, DMTN, DNAJB1, DNAJB11, DNAJC12, DNAJC6, DNALI1, DNM3, DOC2A, DOK2, DOK3, DPEP1, DPP10, DPY19L1, DPYD, DRAXIN, DSCAML1, DUSP1, DUSP23, DUSP26, DUSP5, DUSP6, DYNC1I1, DYNLT5, ECE1, ECSCR, EFEMP1, EFEMP2, EGR1, EHD2, EHD4, EIF4EBP1, ELAVL2, ELAVL4, ELFN2, ELMO1, EMILIN1, EMILIN2, EMILIN3, EMP1, EMP3, EN1, ENG, ENHO, EPCIP, EPHA10, EPHA2, EPHB1, ERMN, ESM1, ESPL1, ETNPPL, ETV4, EVA1B, EVA1C, EXOC3L1, EXOC3L2, EYA1, F13A1, F3, FA2H, FAAH, FABP5, FABP7, FAIM2, FAM107A, FAM110B, FAM114A1, FAM133A, FAM13C, FAM163B, FAM171A1, FAM181A, FAM187A, FAM20A, FAM20C, FAM222A, FANCI, FBLIM1, FBLL1, FBLN1, FBLN5, FBLN7, FBXL16, FBXO17, FBXO2, FBXO41, FCER1G, FCGBP, FCGR1A, FCGR2A, FCGR2B, FCGR2C, FCGR3A, FCGRT, FERMT1, FERMT3, FES, FGF12, FGF13, FGFRL1, FHL3, FILIP1L, FKBP10, FKBP11, FKBP5, FKBP9, FLNA, FLNC, FLRT1, FMOD, FN1, FNDC3B, FOS, FOSL1, FOSL2, FOXJ1, FOXM1, FPR1, FPR3, FRRS1L, FRY, FRZB, FSTL1, FSTL5, FTL, FUCA2, FUT9, FXYD5, FXYD6, FXYD7, FZD7, G0S2, GABBR1, GABBR2, GABRA1, GABRA3, GABRA5, GABRB2, GABRB3, GABRD, GABRG1, GABRG2, GAD1, GADD45A, GADD45B, GADD45G, GALNT13, GALNT17, GALNT9, GAP43, GAREM2, GAS2L3, GBP1, GBP2, GBP3, GDA, GDAP1L1, GDF15, GEM, GFRA1, GGTA1, GJB6, GJC1, GLA, GLMP, GLUD1, GMFG, GNAI1, GNAL, GNAO1, GNG12, GNG3, GNG5, GPM6A, GPNMB, GPR162, GPR17, GPR27, GPR65, GPX7, GPX8, GRAMD1B, GRIA1, GRIA2, GRIA4, GRIK2, GRIN1, GRIN2C, GRM3, GRN, GSAP, GSDMD, GTSE1, GYPC, GZMA, H1-2, H2AC19, H2AJ, H2BC11, H2BC12, H2BC9, HAMP, HAPLN2, HBQ1, HCLS1, HCN2, HES5, HES6, HEXB, HHATL, HILPDA, HIP1R, HJURP, HK2, HK3, HLA-A, HLA-B, HLA-C, HLA-DMA, HLA-DMB, HLA-DOA, HLA-DPA1, HLA-DPB1, HLA-DQA1, HLA-DQB1, HLA-DRA, HLA-DRB1, HLA-DRB5, HLA-F, HLF, HLX, HMGB2, HMGCLL1, HMOX1, HMX1, HOXA10, HOXA3, HOXA4, HOXA5, HOXA7, HOXB2, HOXB3, HOXC10, HOXD10, HOXD11, HOXD9, HP, HPCA, HPCAL4, HPR, HPSE2, HRH3, HSD3B7, HSPA1B, HSPA5, HSPA6, HSPB1, HSPB6, HSPG2, HTRA3, IBSP, ICAM1, IDI1, IER2, IER5L, IFI16, IFI30, IFI44, IFI6, IFITM2, IFITM3, IFNGR2, IGF2BP2, IGF2BP3, IGFBP2, IGFBP3, IGFBP4, IGFBP5, IGFBP7, IGFLR1, IGFN1, IGSF21, IKBIP, IL13RA2, IL17D, IL1RAP, IL1RN, IL2RG, IL32, IL4I1, IL6, INA, INAFM1, INSYN1, IQGAP1, IQGAP2, IQGAP3, IQSEC3, IRAG1, IRF1, IRF7, ISG15, ISG20, ISLR, ISYNA1, ITGA1, ITGA3, ITGA5, ITGA7, ITGB1, ITGB2, ITGB4, ITPKC, JAKMIP1, JCHAIN, JPH3, JPH4, JUN, JUNB, KANK2, KBTBD11, KCNB1, KCNC1, KCNC2, KCND2, KCNE3, KCNE4, KCNH3, KCNIP2, KCNIP3, KCNJ10, KCNJ11, KCNJ4, KCNJ9, KCNK3, KCNK4, KCNN1, KCNN2, KCNT1, KCTD4, KDELR1, KDELR2, KDELR3, KIAA0040, KIAA1755, KIF1A, KIF20A, KIF21B, KIF23, KIF2C, KIF4A, KIF5A, KIFC1, KLHDC8A, KLHL32, KLRC2, KLRC3, KPNA2, KRT7, L1CAM, LAIR1, LAMA4, LAMB1, LAMB2, LAMC1, LAMC3, LAP3, LAPTM5, LASP1NB, LCNL1, LCP2, LDHA, LGALS1, LGALS3, LGALS3BP, LGI3, LHFPL3, LHFPL4, LIF, LILRB3, LINGO1, LIX1, LMNA, LMNB1, LMO3, LMTK1, LOX, LOXL1, LOXL2, LPAR6, LRP4, LRRC25, LRRC32, LRRC4, LRRN1, LRRN4CL, LRRTM4, LRTM2, LTBR, LTF, LUM, LUZP2, LXN, LY6H, LY96, LYZ, LZTS1, MAFF, MAL2, MAN1C1, MANF, MAOB, MAP1A, MAP2, MAP2K3, MAP3K6, MAP3K7CL, MAPK8IP2, MAPT, MARVELD1, MAST1, MATK, MBP, MCAM, MCF2L2, MCM2, MCUB, MDK, MEGF11, MELK, MEOX2, MEST, METRNL, METTL1, MFAP2, MFAP4, MGAT4C, MGAT5B, MGP, MIA, MICALL2, MMD2, MMP11, MMP14, MMP19, MMP2, MMP7, MMP9, MOBP, MOG, MOXD1, MPPED1, MRC2, MS4A4A, MS4A6A, MSMP, MSN, MSR1, MT2A, MTMR11, MTMR7, MTURN, MUC1, MVP, MXD3, MXRA5, MXRA8, MYBL2, MYBPH, MYD88, MYH9, MYL12A, MYL6, MYL9, MYO1B, MYO1G, MYOF, MYT1, MYT1L, NALCN, NALF1, NAMPT, NAP1L2, NAP1L3, NAP1L5, NAPB, NCAM1, NCAM2, NCAPG, NCAPH, NCF1, NCF4, NDC80, NDRG2, NDRG4, NEBL, NECAB2, NECTIN2, NEFL, NEFM, NEGR1, NEK6, NES, NET1, NETO1, NEU4, NEURL1, NEUROD2, NFKBIZ, NGEF, NGFR, NIBAN1, NID1, NKAIN4, NKD1, NKG7, NKX2-5, NLRC5, NMI, NMNAT2, NNMT, NOG, NOP10, NOTCH3, NOX4, NPC2, NPM2, NPNT, NPPA, NPTX1, NPTXR, NPY, NRG3, NRGN, NRM, NRP1, NRSN1, NRXN1, NRXN2, NSG2, NTNG2, NTRK2, NTSR2, NUF2, NUSAP1, NXPH1, OAS1, OCIAD2, OLFM1, OLFML2A, OLFML2B, OLFML3, OLIG1, OLIG2, OMG, OPALIN, OPCML, OPHN1, OSBPL3, OSCAR, OSM, OSMR, OSTC, P2RY12, P3H1, P3H2, P4HA2, P4HB, PABPC1L, PACSIN1, PAIP2B, PAK3, PAQR6, PARP10, PARP9, PARVG, PBK, PCBP3, PCDH15, PCDH7, PCLAF, PCNA, PCOLCE, PCOLCE2, PCP4L1, PCSK1N, PCSK2, PCSK6, PDE2A, PDGFA, PDIA2, PDIA4, PDIA5, PDLIM1, PDLIM3, PDLIM4, PDLIM7, PDPN, PDXP, PDZD4, PEX5L, PFN1, PGAM2, PGAP4, PHACTR3, PHETA2, PHLDA2, PHYHIP, PHYHIPL, PI3, PIANP, PID1, PIMREG, PINLYP, PITX1, PKIB, PLA2G2A, PLA2G5, PLAT, PLAU, PLAUR, PLBD1, PLCB1, PLCH2, PLEK2, PLEKHA4, PLEKHB1, PLEKHG2, PLIN2, PLK1, PLK3, PLOD1, PLOD2, PLOD3, PLP1, PLP2, PLPPR1, PLPPR3, PLS3, PLSCR1, PLVAP, PLXND1, PNCK, PNMA3, PNMA8B, PODNL1, POGLUT3, POLD1, POSTN, PPFIA2, PPIB, PPIC, PPP1R15A, PPP1R16B, PPP1R18, PPP1R1A, PPP1R1B, PPP2R2C, PRC1, PRDX4, PRF1, PRKCB, PRKCG, PRKCZ, PRKD2, PRLHR, PROS1, PRSS23, PSD, PSD2, PSMB8, PSMB9, PSME2, PSRC1, PTGDS, PTGFRN, PTP4A3, PTPN5, PTPN6, PTPN7, PTPRN, PTPRT, PTTG1, PTX3, PVALB, PYCARD, PYGL, RAB11FIP4, RAB13, RAB32, RAB33A, RAB34, RAB3A, RAB3C, RAB42, RAB6B, RAC2, RALYL, RAP2A, RAPGEF4, RARRES2, RASAL1, RASGEF1C, RASGRF1, RASL10A, RBFOX1, RBFOX3, RBMS1, RBP1, RBPMS, RCAN1, RCN3, RCOR2, RDH10, REEP4, RELB, REPS2, RETN, RFTN1, RGR, RGS1, RGS16, RGS3, RGS7, RGS9, RHBDF1, RHBDL3, RHOC, RHOJ, RIMS1, RIMS2, RIMS3, RIPPLY2, RNASE2, RNASE4, RND1, RND3, RNF135, RPH3A, RPRM, RRAS, RRBP1, RRM2, RTN1, RTN3, RTN4R, RUBCNL, RUNDC3A, RUNX1, S100A10, S100A11, S100A16, S100A3, S100A4, S100A6, S100A8, S100A9, S1PR3, SAA1, SAA2, SAT1, SATB1, SBNO2, SCAMP5, SCD, SCD5, SCG3, SCIN, SCN2A, SCN2B, SCN3A, SCN3B, SCRT1, SDC1, SEC24D, SEC61G, SECTM1, SEL1L3, SELL, SEMA3F, SEMA6B, SEPTIN3, SERINC2, SERP2, SERPINA1, SERPINA3, SERPINA5, SERPINB6, SERPINB8, SERPINE1, SERPINF1, SERPING1, SERPINH1, SERPINI1, SERTAD1, SERTAD3, SEZ6, SEZ6L, SFRP2, SFRP4, SFTPC, SGSM1, SH3BGRL3, SH3GL2, SH3GL3, SHANK1, SHANK2, SHC1, SHCBP1, SHD, SHISA7, SHISAL1, SHKBP1, SHOX2, SIGLEC7, SIGLEC9, SIPA1, SIX5, SLAMF8, SLC11A1, SLC12A5, SLC14A1, SLC15A2, SLC15A3, SLC16A3, SLC17A7, SLC1A1, SLC1A2, SLC1A4, SLC1A5, SLC1A6, SLC25A18, SLC25A48, SLC27A3, SLC2A10, SLC2A4RG, SLC32A1, SLC39A1, SLC43A3, SLC47A2, SLC4A10, SLC4A2, SLC60A1, SLC67A1, SLC6A1, SLC6A17, SLC7A14, SLC7A7, SLC8A2, SLC8A3, SLCO1A2, SLIT1, SLITRK1, SLITRK5, SLN, SLPI, SMC4, SMIM18, SMIM45, SMOC1, SMPD3, SMS, SNAI2, SNAP25, SNAP91, SNCA, SNCB, SNCG, SNORC, SNRPN, SNX22, SOCS1, SOCS2, SOCS3, SOD2, SOD3, SOHLH1, SOWAHA, SOX8, SP100, SP140L, SPAG4, SPARCL1, SPATS2L, SPC24, SPHK1, SPHKAP, SPI1, SPOCD1, SPOCK1, SPOCK3, SPON2, SPP1, SPRED3, SPRY1, SPRY2, SPRY4, SPTBN2, SPX, SQOR, SRGN, SRPX2, SRRM3, SST, SSTR1, SSTR2, ST14, ST6GAL2, ST8SIA3, STAB1, STC1, STEAP3, STK40, STMN2, STMN4, STOX1, STRA6, STUM, STX1B, STXBP1, STXBP6, SULF1, SULT4A1, SUSD2, SUSD5, SV2B, SVOP, SYBU, SYCE1, SYDE1, SYN1, SYN2, SYNC, SYNGR1, SYNGR3, SYNPR, SYP, SYT1, SYT13, SYT15, SYT4, SYT5, SYT7, TACC3, TAFA2, TAFA5, TAGLN, TAGLN2, TAGLN3, TAP1, TBC1D1, TCEA3, TCEAL2, TCIM, TCIRG1, TEAD2, TEAD3, TEAD4, TEF, TENT5A, TF, TFPI, TGFB1, TGFB1I1, TGFB2, TGFBI, TGFBR3L, TGIF1, THBD, THBS1, THRA, TIMP1, TJP2, TK1, TLCD3B, TLR2, TM4SF1, TMBIM1, TMEFF2, TMEM100, TMEM130, TMEM151A, TMEM151B, TMEM158, TMEM176A, TMEM176B, TMEM179, TMEM235, TMEM255B, TMEM278, TMEM35A, TMEM45A, TMEM59L, TMEM63C, TMOD2, TMSB10, TMSB4X, TMT1B, TNC, TNFAIP2, TNFAIP3, TNFAIP6, TNFAIP8, TNFRSF12A, TNFRSF14, TNFRSF19, TNFRSF1A, TNK2, TNNT1, TNR, TOP2A, TP53I13, TPM2, TPM4, TPPP, TPX2, TREM1, TREM2, TRIM67, TRIP10, TRIP6, TROAP, TSPAN7, TSPO, TSPOAP1, TTC9B, TTYH3, TUB, TUBA1C, TUBB4A, TUBB6, TWIST1, TXNDC17, TYMP, TYMS, TYROBP, UACA, UBALD2, UBD, UBE2C, UBE2QL1, UBE2S, UCP2, UGT8, UNC13A, UNC5A, UNC79, UNC80, UNC93B1, UPP1, UQCC5, USH1C, USP54, VAMP5, VAMP8, VASN, VASP, VAT1L, VEGFA, VIM, VIPR2, VKORC1, VMP1, VSIG4, VSNL1, VSTM2A, VSTM2B, VSTM2L, VWA1, VWA5B2, VXN, WASF1, WASF3, WDR86, WEE1, WNK2, WNT7B, WSCD2, WWTR1, YBX3, YPEL4, ZDHHC12, ZDHHC22, ZFP36, ZNF436, ZNF488, ZWINT, ZYX
Column: 41598_2025_93482_MOESM1_ESM.xlsx-Table_S2-Table_S2_Total_of_1579_DEGs

Genes (881): ABCC3, ABCF2, ABITRAM, ABRACL, ACTA2, ACTG1, ACTG2, ACTN1, ACTN4, ADAM12, ADAM19, ADAM9, ADAMTS1, ADGRA2, ADGRL4, ADIPOR1, ADM, AFAP1L1, AGA, AHR, AK2, AKT2, ALG2, ALG6, ALKBH5, ANG, ANGPT2, ANKRD11, ANO6, ANPEP, ANTXR2, ANXA1, ANXA2, ANXA4, ANXA5, AP1S2, APOBEC3F, ARCN1, ARF4, ARF6, ARHGAP18, ARHGAP29, ARID5A, ARL13B, ARMC10, ARMCX6, ARPC5, ARRDC3, ARSK, ASB6, ASPN, ATF5, ATG4A, ATL3, ATP10D, ATP11C, ATP13A3, ATP7A, B2M, B3GNT2, B3GNT5, BACE2, BCAS2, BCAT1, BCL10, BCL2L12, BCL3, BCL6B, BDKRB2, BET1, BFAR, BGN, BICD1, BIRC2, BMP1, BNIP2, BTBD19, BTN2A1, BTN3A1, C14orf119, C19orf12, C1GALT1, C1GALT1C1, C1QTNF6, C1R, C1RL, C1S, C1orf174, C1orf52, C5orf15, C8orf76, CALD1, CALU, CAMK2D, CANT1, CAP1, CAPZA1, CAPZB, CARD8, CASP3, CASP4, CASP6, CASP7, CAST, CAV1, CAV2, CAVIN1, CAVIN3, CCDC97, CCN2, CCNYL1, CD109, CD151, CD164, CD248, CD276, CD2AP, CD44, CD58, CD9, CD93, CDC42, CDH11, CDH5, CDK7, CDR2, CEBPB, CEBPD, CEBPG, CEMIP2, CEPT1, CERS2, CFH, CFI, CHI3L1, CHPF2, CHPT1, CHSY1, CISH, CKAP4, CLCF1, CLEC5A, CLIC1, CLIC4, CLP1, CMPK1, CMTM6, CMTR2, CNN3, COL12A1, COL15A1, COL18A1, COL1A1, COL1A2, COL3A1, COL4A1, COL4A2, COL5A1, COL5A2, COL6A1, COL6A2, COL6A3, COL8A1, COLGALT1, COQ2, COXFA4L2, CP, CPD, CPT2, CREB3L2, CRLF3, CROT, CRTAP, CRYZ, CSDE1, CSNK1D, CTBS, CTHRC1, CTNNA1, CTNS, CTTN, CTTNBP2NL, CUL1, CXCR4, CYB5B, CYBRD1, CYFIP1, CYLD, CYREN, DAP, DCBLD2, DCLRE1B, DCN, DCTD, DDOST, DDX20, DDX60L, DEGS1, DLL4, DNAAF5, DNAJB1, DNAJC10, DNAJC2, DNAJC3, DNAJC8, DNASE1L1, DNM2, DOCK11, DOCK7, DOLK, DPH2, DPH3, DPP9, DPY19L1, DR1, DRAM2, DSE, DTX3L, DUSP14, DUSP6, DYRK3, E2F4, ECE1, ECM1, EDEM1, EFEMP2, EFNB2, EHD2, EHD4, ELK3, ELMOD2, ELOA, EMC1, EMC3, EMD, EMILIN1, EMILIN2, EML4, EMP3, ENG, ENPEP, ENTPD7, EOGT, EPHA2, ERAP1, ERBIN, ERF, ERI1, ERO1A, ERP44, ERRFI1, ESM1, ESYT1, ETV6, EXOC3L1, EXOC3L2, EXOSC10, EXT2, FABP5, FADD, FAIM, FAM111A, FAM114A1, FAM120AOS, FAM20C, FAM91A1, FAS, FBLIM1, FBXO42, FEM1C, FILIP1L, FKBP15, FKBP9, FLNA, FLT4, FN1, FNDC3B, FOSL1, FOSL2, FOXS1, FPGT, FRMD8, FSTL1, FUCA2, FURIN, FYCO1, FZD1, GADD45A, GALNT2, GALNT4, GALNT7, GBE1, GCA, GCLM, GDF15, GEM, GIMAP2, GJA4, GK, GLB1, GLRX2, GLT8D1, GNAI3, GNB1, GNG12, GNG5, GNPDA1, GNS, GPBP1L1, GPC4, GPN1, GPR4, GPX8, GRWD1, GTF2B, GXYLT1, GYS1, H6PD, HCCS, HDAC1, HECTD3, HEG1, HIC1, HK2, HLCS, HLX, HNRNPUL1, HPS3, HS2ST1, HSD3B7, HSPA5, HSPA6, HSPG2, HTRA3, HUS1, HYAL2, HYCC1, IBSP, ICMT, IFI16, IFIH1, IFNAR2, IFNGR2, IFRD1, IFT56, IFT57, IGF2R, IGFBP2, IGFBP3, IGFBP4, IGFBP7, IKBIP, IL10RB, IL1R1, IL1RAP, IPO4, IQGAP1, IQGAP2, IRAK4, IRF2, ISG20, ITGA1, ITGA3, ITGA4, ITGA5, ITGB1, ITPKC, ITPRIP, ITPRIPL2, JAK2, JUN, KANK2, KCNE3, KCNE4, KCTD9, KDELR3, KIAA0040, KIAA0319L, KIRREL1, KLF6, KMT5A, KTI12, KYAT3, L3HYPDH, LACTB, LACTB2, LAMB1, LAMC1, LAMC3, LAMP2, LAP3, LAPTM4A, LATS2, LCTL, LDHA, LEPROT, LGALS3, LGALS8, LHFPL6, LIF, LIMS1, LMAN1, LMNA, LMO4, LOX, LOXL1, LOXL2, LRCH1, LRP10, LRRC32, LRRC41, LRRC42, LRRC59, LRRC8C, LRRFIP1, LTBP2, LUM, LXN, LYSMD3, LYST, MAEA, MAGOH, MAGT1, MALT1, MAN1C1, MANBA, MAP2K3, MAP3K20, MAP3K7CL, MAP7D3, MAST2, MBD2, MBD4, MBNL1, MCAM, MCL1, MCUB, MEAF6, MEF2A, MFSD1, MGAT2, MGP, MIS18BP1, MLEC, MLX, MMP11, MMP14, MMP9, MMRN2, MOB1A, MORC4, MOSPD2, MPZL2, MRC2, MSL3, MSN, MTF1, MTMR11, MUL1, MXRA5, MXRA7, MYADM, MYCBP, MYD88, MYH9, MYL9, MYO1B, MYO1C, MYOF, NADK, NAMPT, NANP, NCK2, NCSTN, NEDD1, NEK6, NEXN, NFE2L2, NFIL3, NFKB1, NFKB2, NFKBIZ, NFYC, NIBAN1, NID2, NIP7, NIPSNAP3A, NLN, NMI, NNMT, NOTCH3, NOX4, NRAS, NRBF2, NRP1, NSUN4, NUAK2, NUB1, NUMB, NUP62, OCIAD2, OLFML2A, OSBPL9, OSMR, OSTC, OTULIN, OXA1L, P3H1, P3H2, P4HA1, PABIR2, PABPC4, PAFAH2, PALLD, PALM2AKAP2, PANK2, PARP14, PARP4, PARP9, PARS2, PBX3, PCDH18, PCOLCE, PDGFRB, PDIA4, PDIA5, PDIA6, PDK3, PDLIM1, PDLIM4, PDPN, PELO, PGK1, PGM2, PHC2, PHETA2, PHF13, PHLDA2, PHTF1, PICALM, PINLYP, PLA2G4A, PLAT, PLAU, PLAUR, PLEK2, PLEKHA4, PLEKHF2, PLIN2, PLK3, PLOD1, PLOD2, PLP2, PLS3, PLSCR1, PLVAP, PLXDC1, PLXNA3, PMEPA1, PMM2, PNO1, PNP, PNRC1, PNRC2, PODXL, POGLUT3, POLR1F, POSTN, PPIC, PPP1R15A, PPP1R3B, PPT1, PRICKLE3, PRKACA, PRMT6, PROS1, PRSS23, PRXL2C, PSMC2, PSMD2, PTBP3, PTDSS1, PTGIR, PTMA, PTPN12, PTTG1IP, PTX3, PXN, PYGL, PYGO2, RAB11A, RAB27A, RAB34, RAI14, RALB, RALBP1, RAP1A, RAP1B, RAP2B, RAP2C, RARRES2, RASSF3, RB1, RBMS1, RBP1, RBPMS, RCAN1, RDH10, RECK, RELB, REST, REXO2, RFT1, RFTN1, RGS3, RHOA, RHOJ, RHOQ, RIGI, RIOK3, RIPK1, RIT1, RNASE4, RNF145, RNF19B, RNFT1, RNPEP, RPA2, RPF1, RPN1, RPS6KA3, RRAGC, RRBP1, RTCA, RUFY1, RUNX1, S100A4, S100PBP, S1PR3, SAMD9, SAMD9L, SAP30, SBNO2, SCP2, SCPEP1, SDC1, SDCBP, SDF4, SEC22B, SEC24D, SEC31A, SELENON, SEMA3F, SERBP1, SERPINB8, SERPINE1, SERPINH1, SERTAD1, SERTAD3, SF3A3, SFT2D2, SH2B3, SH3GLB1, SH3KBP1, SH3PXD2B, SHC1, SIAH2, SIKE1, SIPA1L2, SLAIN2, SLC10A3, SLC15A4, SLC16A1, SLC20A1, SLC25A24, SLC26A2, SLC29A1, SLC30A5, SLC30A6, SLC30A7, SLC33A1, SLC35A4, SLC35D1, SLC35E1, SLC35F5, SLC35F6, SLC39A1, SLC43A3, SLC66A3, SLC9A1, SLFN12, SLFN5, SMC5, SMPDL3A, SMS, SNAI2, SNAP23, SNAPC1, SNIP1, SNRNP40, SNX24, SNX5, SNX7, SNX9, SOAT1, SOCS1, SOCS3, SOCS6, SOD2, SPAG4, SPATS2L, SPCS3, SPOCD1, SPON2, SPPL2A, SPRY1, SPRY2, SPRY4, SRF, SRPRA, SRPX2, SRSF4, SSH1, STAT1, STAT3, STC1, STEAP3, STK17A, STK24, STK3, STK38, STK40, STN1, STRA6, STT3A, SUCLG2, SUMF1, SURF4, SUSD2, SUSD6, SVIL, SWAP70, SYAP1, SYDE1, SYF2, SYPL1, SYS1, SZRD1, TAF12, TAF13, TAGLN, TAGLN2, TANK, TBC1D22B, TBL2, TCAF2, TCEAL9, TCIM, TEAD3, TENT5A, TES, TFB2M, TFE3, TFG, TGFB1I1, TGFB2, TGFBI, TGFBR1, TGIF1, THBD, THBS1, THRAP3, TICAM2, TIGAR, TIMP1, TIPARP, TLN1, TM2D1, TM2D2, TMCO1, TMED10, TMED4, TMED5, TMEM106C, TMEM165, TMEM185B, TMEM230, TMEM255B, TMEM35B, TMEM39A, TMEM43, TMEM50A, TMEM51, TMEM64, TMEM69, TMEM70, TMEM87B, TMOD3, TMT1B, TMTC3, TNC, TNFAIP3, TNFAIP6, TNFRSF10D, TNFRSF12A, TNFRSF1A, TNFRSF4, TOE1, TOR1A, TOR3A, TOR4A, TP53RK, TPGS2, TPM3, TPM4, TRAM1, TRAM2, TREM1, TRIOBP, TSEN34, TTC27, TTF2, TTYH3, TUBA1B, TUBA1C, TUBB6, TWSG1, TXNDC5, UAP1, UBE2A, UBE2K, UBE2L6, UBE2Z, UGCG, USB1, USP15, UTP11, UTP15, VASN, VASP, VCL, VCP, VEGFA, VIM, VMP1, WARS1, WARS2, WASF2, WDR1, WDR77, WDTC1, WIPI1, WLS, WRAP73, WTAP, WWTR1, XBP1, XKR8, YBX3, YRDC, YTHDF2, ZBTB21, ZC3HAV1, ZCCHC9, ZDHHC5, ZFP36L2, ZMPSTE24, ZNF217, ZNF267, ZNF347, ZNF416, ZNF436, ZNF468, ZNF574, ZNF684, ZNF701, ZNF765, ZNF790, ZNF816, ZNF845, ZNFX1
Column: 41598_2025_93482_MOESM1_ESM.xlsx-Table_S3-Table_S3_Light_green_module_gene_set

Paper: PMC11923138
